Source: Rummagene, which extracts columns of genes from supplementary tables. Genes are given as human symbols even where the study used another organism, and not in the table's order.

Genes (6): EIF4A3 PTBP1 TIA1 TIAL1 U2AF2 UPF1
Column: ijms-17-00031.nxml--RBP
Caption: identified by Ago2 CLIP overlap with sequences bind to at least one other RBP (**Table 1**)  Identification of overlapping RBP and Ago2 binding siteseIF4AIIIhnRNPCPTBTIA1TIAL1U2AF65UPF1

Paper: PMC4730277
